Paper: PMC3907909
Source: Rummagene, which extracts columns of genes from supplementary tables. Genes are given as human symbols even where the study used another organism, and not in the table's order.

Column: mgg30002-0007.nxml--Gene_linkage_cyto
Caption: with them. We have identified relevant genes close to some of our peaks (Table **4**)  Correspondences of our linkage peaks to known or candidate urinary tract development genes (names in italics) or linkage peaks (denoted by “HLOD” or “NPL” i.e., nonparametric linkage) or cytogenetic findings (“cyto”) or copy-number variants (CNV) of other studiesCytoETV5BMPR1BPITX2NPLCNV, CytoKHDRBS3EMX2HLODNPL, NPL, cytoRGMAFOXC2cytoCNV, cytoCNVTBX1, CNV, cytoPRKX
Genes (10): BMPR1B EMX2 ETV5 FOXC2 KHDRBS3 NPL PITX2 PRKX RGMA TBX1
